Source: Rummagene, which extracts columns of genes from supplementary tables. Genes are given as human symbols even where the study used another organism, and not in the table's order.

Genes (5): PRG3, R3HDM4, SPRED2, TMEM145, UBE2D2
Column: 41540_2019_90_MOESM4_ESM.xlsx-BRCA_GeneSets-Unnamed_1556
Caption: of the data, the clusters of co-expression (subsequently referred to as modules, Supplemental Table **2**)  Supplemental Table 2

Genes (5): PRKACG, RAB3IL1, SPRYD3, TMEM150A, UBE2D3
Column: 41540_2019_90_MOESM4_ESM.xlsx-BRCA_GeneSets-Unnamed_1557
Caption: of the data, the clusters of co-expression (subsequently referred to as modules, Supplemental Table **2**)  Supplemental Table 2

Genes (5): PRKCE, RAB36, SPTSSB, TMEM164, UBE2K
Column: 41540_2019_90_MOESM4_ESM.xlsx-BRCA_GeneSets-Unnamed_1559
Caption: of the data, the clusters of co-expression (subsequently referred to as modules, Supplemental Table **2**)  Supplemental Table 2

Genes (5): PRKCG, RABEP2, SRARP, TMEM175, UBE2N
Column: 41540_2019_90_MOESM4_ESM.xlsx-BRCA_GeneSets-Unnamed_1560
Caption: of the data, the clusters of co-expression (subsequently referred to as modules, Supplemental Table **2**)  Supplemental Table 2

Genes (5): PRKG2, RAD21L1, SREBF1, TMEM184A, UBE2Q2
Column: 41540_2019_90_MOESM4_ESM.xlsx-BRCA_GeneSets-Unnamed_1561
Caption: of the data, the clusters of co-expression (subsequently referred to as modules, Supplemental Table **2**)  Supplemental Table 2

Genes (5): PRKN, RAG1, SRR, TMEM185A, UBE3A
Column: 41540_2019_90_MOESM4_ESM.xlsx-BRCA_GeneSets-Unnamed_1562
Caption: of the data, the clusters of co-expression (subsequently referred to as modules, Supplemental Table **2**)  Supplemental Table 2

Genes (5): PRLH, RARB, SSH3, TMEM190, UBL7
Column: 41540_2019_90_MOESM4_ESM.xlsx-BRCA_GeneSets-Unnamed_1564
Caption: of the data, the clusters of co-expression (subsequently referred to as modules, Supplemental Table **2**)  Supplemental Table 2

Genes (5): PRMT8, RBFOX1, SSTR2, TMEM218, UBQLN2
Column: 41540_2019_90_MOESM4_ESM.xlsx-BRCA_GeneSets-Unnamed_1566
Caption: of the data, the clusters of co-expression (subsequently referred to as modules, Supplemental Table **2**)  Supplemental Table 2

Genes (5): PROC, RBPJL, STARD10, TMEM270, UBTD2
Column: 41540_2019_90_MOESM4_ESM.xlsx-BRCA_GeneSets-Unnamed_1569
Caption: of the data, the clusters of co-expression (subsequently referred to as modules, Supplemental Table **2**)  Supplemental Table 2

Genes (5): PROP1, RDH8, STC1, TIPE1, UFSP2
Column: 41540_2019_90_MOESM4_ESM.xlsx-BRCA_GeneSets-Unnamed_1571
Caption: of the data, the clusters of co-expression (subsequently referred to as modules, Supplemental Table **2**)  Supplemental Table 2

Genes (5): PROZ, RECK, STC2, TNFSF10, UGP2
Column: 41540_2019_90_MOESM4_ESM.xlsx-BRCA_GeneSets-Unnamed_1572
Caption: of the data, the clusters of co-expression (subsequently referred to as modules, Supplemental Table **2**)  Supplemental Table 2

Genes (5): BLTP3B, PRPH, REEP2, STEAP1, TNIK
Column: 41540_2019_90_MOESM4_ESM.xlsx-BRCA_GeneSets-Unnamed_1573
Caption: of the data, the clusters of co-expression (subsequently referred to as modules, Supplemental Table **2**)  Supplemental Table 2

Genes (5): PRPH2, REG1A, STEAP2, TNNI3, UMAD1
Column: 41540_2019_90_MOESM4_ESM.xlsx-BRCA_GeneSets-Unnamed_1574
Caption: of the data, the clusters of co-expression (subsequently referred to as modules, Supplemental Table **2**)  Supplemental Table 2

Genes (5): PRPS1L1, REG1B, STH, TNNT1, UMPS
Column: 41540_2019_90_MOESM4_ESM.xlsx-BRCA_GeneSets-Unnamed_1575
Caption: of the data, the clusters of co-expression (subsequently referred to as modules, Supplemental Table **2**)  Supplemental Table 2

Genes (5): PRSS2, RETN, STK39, TOX3, UNC119B
Column: 41540_2019_90_MOESM4_ESM.xlsx-BRCA_GeneSets-Unnamed_1578
Caption: of the data, the clusters of co-expression (subsequently referred to as modules, Supplemental Table **2**)  Supplemental Table 2

Genes (5): PRSS3, RFPL2, STN1, TP53INP1, UPRT
Column: 41540_2019_90_MOESM4_ESM.xlsx-BRCA_GeneSets-Unnamed_1580
Caption: of the data, the clusters of co-expression (subsequently referred to as modules, Supplemental Table **2**)  Supplemental Table 2

Genes (5): PRSS33, RFX3, STRADB, TPBG, USO1
Column: 41540_2019_90_MOESM4_ESM.xlsx-BRCA_GeneSets-Unnamed_1583
Caption: of the data, the clusters of co-expression (subsequently referred to as modules, Supplemental Table **2**)  Supplemental Table 2

Genes (5): PRSS53, RGL3, STRC, TPPP, USP3
Column: 41540_2019_90_MOESM4_ESM.xlsx-BRCA_GeneSets-Unnamed_1584
Caption: of the data, the clusters of co-expression (subsequently referred to as modules, Supplemental Table **2**)  Supplemental Table 2

Genes (5): PRX, RGS6, STX18, TPRG1, USP16
Column: 41540_2019_90_MOESM4_ESM.xlsx-BRCA_GeneSets-Unnamed_1586
Caption: of the data, the clusters of co-expression (subsequently referred to as modules, Supplemental Table **2**)  Supplemental Table 2

Genes (5): PRY, RGS7, STXBP2, TPRN, USP25
Column: 41540_2019_90_MOESM4_ESM.xlsx-BRCA_GeneSets-Unnamed_1587
Caption: of the data, the clusters of co-expression (subsequently referred to as modules, Supplemental Table **2**)  Supplemental Table 2

Genes (5): PSG2, RHAG, SULT2B1, TRAK1, USP33
Column: 41540_2019_90_MOESM4_ESM.xlsx-BRCA_GeneSets-Unnamed_1589
Caption: of the data, the clusters of co-expression (subsequently referred to as modules, Supplemental Table **2**)  Supplemental Table 2

Genes (5): PSG5, RHD, SUMF2, TRERF1, USP46
Column: 41540_2019_90_MOESM4_ESM.xlsx-BRCA_GeneSets-Unnamed_1591
Caption: of the data, the clusters of co-expression (subsequently referred to as modules, Supplemental Table **2**)  Supplemental Table 2

Genes (5): PSG9, RIMBP2, SWSAP1, TRIM3, UTP3
Column: 41540_2019_90_MOESM4_ESM.xlsx-BRCA_GeneSets-Unnamed_1594
Caption: of the data, the clusters of co-expression (subsequently referred to as modules, Supplemental Table **2**)  Supplemental Table 2

Genes (5): PSORS1C2, RIN1, SYCE3, TRIM36, UTP15
Column: 41540_2019_90_MOESM4_ESM.xlsx-BRCA_GeneSets-Unnamed_1597
Caption: of the data, the clusters of co-expression (subsequently referred to as modules, Supplemental Table **2**)  Supplemental Table 2

Genes (5): PTCH2, RIPOR1, SYCP3, TRIM41, UXS1
Column: 41540_2019_90_MOESM4_ESM.xlsx-BRCA_GeneSets-Unnamed_1598
Caption: of the data, the clusters of co-expression (subsequently referred to as modules, Supplemental Table **2**)  Supplemental Table 2

Genes (5): PTCRA, RIPPLY2, SYNC, TRIM45, VAMP3
Column: 41540_2019_90_MOESM4_ESM.xlsx-BRCA_GeneSets-Unnamed_1599
Caption: of the data, the clusters of co-expression (subsequently referred to as modules, Supplemental Table **2**)  Supplemental Table 2

Genes (5): PTGDR2, RIT2, SYNE4, TRIM58, VAMP7
Column: 41540_2019_90_MOESM4_ESM.xlsx-BRCA_GeneSets-Unnamed_1600
Caption: of the data, the clusters of co-expression (subsequently referred to as modules, Supplemental Table **2**)  Supplemental Table 2

Genes (5): PTPN5, RNASEH2B, SYT1, TRPM4, VDAC2
Column: 41540_2019_90_MOESM4_ESM.xlsx-BRCA_GeneSets-Unnamed_1603
Caption: of the data, the clusters of co-expression (subsequently referred to as modules, Supplemental Table **2**)  Supplemental Table 2

Genes (5): PTPRH, RNF17, SYT9, TRPS1, VEGFA
Column: 41540_2019_90_MOESM4_ESM.xlsx-BRCA_GeneSets-Unnamed_1604
Caption: of the data, the clusters of co-expression (subsequently referred to as modules, Supplemental Table **2**)  Supplemental Table 2

Genes (5): PTPRN, RNF39, SYT12, TSC22D3, VEZT
Column: 41540_2019_90_MOESM4_ESM.xlsx-BRCA_GeneSets-Unnamed_1605
Caption: of the data, the clusters of co-expression (subsequently referred to as modules, Supplemental Table **2**)  Supplemental Table 2

Genes (5): PTPRR, RNF122, SYT17, TSNAXIP1, VPREB1
Column: 41540_2019_90_MOESM4_ESM.xlsx-BRCA_GeneSets-Unnamed_1606
Caption: of the data, the clusters of co-expression (subsequently referred to as modules, Supplemental Table **2**)  Supplemental Table 2

Genes (5): R3HDM4, RNPEPL1, SYTL4, TSPAN13, VPS29
Column: 41540_2019_90_MOESM4_ESM.xlsx-BRCA_GeneSets-Unnamed_1609
Caption: of the data, the clusters of co-expression (subsequently referred to as modules, Supplemental Table **2**)  Supplemental Table 2

Genes (5): RAB3IL1, ROS1, SYTL5, TSPAN15, VPS33A
Column: 41540_2019_90_MOESM4_ESM.xlsx-BRCA_GeneSets-Unnamed_1610
Caption: of the data, the clusters of co-expression (subsequently referred to as modules, Supplemental Table **2**)  Supplemental Table 2

Genes (5): RABEP2, RPL3L, TADA2B, TSTD1, VRK2
Column: 41540_2019_90_MOESM4_ESM.xlsx-BRCA_GeneSets-Unnamed_1613
Caption: of the data, the clusters of co-expression (subsequently referred to as modules, Supplemental Table **2**)  Supplemental Table 2

Genes (5): RALYL, RPRM, TANC2, TTC12, WAPL
Column: 41540_2019_90_MOESM4_ESM.xlsx-BRCA_GeneSets-Unnamed_1616
Caption: of the data, the clusters of co-expression (subsequently referred to as modules, Supplemental Table **2**)  Supplemental Table 2

Genes (5): RARB, RPS4Y1, TAPT1, TTC23L, WARS2
Column: 41540_2019_90_MOESM4_ESM.xlsx-BRCA_GeneSets-Unnamed_1617
Caption: of the data, the clusters of co-expression (subsequently referred to as modules, Supplemental Table **2**)  Supplemental Table 2

Genes (5): ODAD4, RASGRF1, RPS6KA6, TBC1D9, WASHC2A
Column: 41540_2019_90_MOESM4_ESM.xlsx-BRCA_GeneSets-Unnamed_1618
Caption: of the data, the clusters of co-expression (subsequently referred to as modules, Supplemental Table **2**)  Supplemental Table 2

Genes (5): RBFOX1, RRH, TBC1D9B, TTC29, WASHC2C
Column: 41540_2019_90_MOESM4_ESM.xlsx-BRCA_GeneSets-Unnamed_1619
Caption: of the data, the clusters of co-expression (subsequently referred to as modules, Supplemental Table **2**)  Supplemental Table 2

Genes (5): CPLANE2, RBPJL, TBC1D30, TTC39A, WBP1L
Column: 41540_2019_90_MOESM4_ESM.xlsx-BRCA_GeneSets-Unnamed_1622
Caption: of the data, the clusters of co-expression (subsequently referred to as modules, Supplemental Table **2**)  Supplemental Table 2

Genes (5): RCVRN, RSPH6A, TBCK, TTC39C, WBP11
Column: 41540_2019_90_MOESM4_ESM.xlsx-BRCA_GeneSets-Unnamed_1623
Caption: of the data, the clusters of co-expression (subsequently referred to as modules, Supplemental Table **2**)  Supplemental Table 2

Genes (5): RDH8, RUNDC3A, TBL1Y, TTLL9, WDR3
Column: 41540_2019_90_MOESM4_ESM.xlsx-BRCA_GeneSets-Unnamed_1624
Caption: of the data, the clusters of co-expression (subsequently referred to as modules, Supplemental Table **2**)  Supplemental Table 2

Genes (5): RECK, RXFP3, TBX3, TUBA3C, WDR5B
Column: 41540_2019_90_MOESM4_ESM.xlsx-BRCA_GeneSets-Unnamed_1625
Caption: of the data, the clusters of co-expression (subsequently referred to as modules, Supplemental Table **2**)  Supplemental Table 2

Genes (5): REG1A, S100A5, TC2N, TUFT1, WDR33
Column: 41540_2019_90_MOESM4_ESM.xlsx-BRCA_GeneSets-Unnamed_1627
Caption: of the data, the clusters of co-expression (subsequently referred to as modules, Supplemental Table **2**)  Supplemental Table 2

Genes (5): REG3A, SAG, TCEAL1, UBXN10, WDR41
Column: 41540_2019_90_MOESM4_ESM.xlsx-BRCA_GeneSets-Unnamed_1630
Caption: of the data, the clusters of co-expression (subsequently referred to as modules, Supplemental Table **2**)  Supplemental Table 2

Genes (5): RETN, SAGE1, TCEAL3, UCN, WDR43
Column: 41540_2019_90_MOESM4_ESM.xlsx-BRCA_GeneSets-Unnamed_1631
Caption: of the data, the clusters of co-expression (subsequently referred to as modules, Supplemental Table **2**)  Supplemental Table 2

Genes (5): RFPL1, SARDH, TCEAL4, UCP2, WDR44
Column: 41540_2019_90_MOESM4_ESM.xlsx-BRCA_GeneSets-Unnamed_1632
Caption: of the data, the clusters of co-expression (subsequently referred to as modules, Supplemental Table **2**)  Supplemental Table 2

Genes (5): RFPL3, SCAMP5, TCIM, UGDH, WDR53
Column: 41540_2019_90_MOESM4_ESM.xlsx-BRCA_GeneSets-Unnamed_1634
Caption: of the data, the clusters of co-expression (subsequently referred to as modules, Supplemental Table **2**)  Supplemental Table 2

Genes (5): RFX3, SCD5, TEKT1, UGT2B17, WDR75
Column: 41540_2019_90_MOESM4_ESM.xlsx-BRCA_GeneSets-Unnamed_1636
Caption: of the data, the clusters of co-expression (subsequently referred to as modules, Supplemental Table **2**)  Supplemental Table 2

Genes (5): RGL3, SCGB1A1, TEKT2, UGT2B28, WDSUB1
Column: 41540_2019_90_MOESM4_ESM.xlsx-BRCA_GeneSets-Unnamed_1637
Caption: of the data, the clusters of co-expression (subsequently referred to as modules, Supplemental Table **2**)  Supplemental Table 2

Genes (5): GET1, RGS6, SCML1, TESMIN, ULK4
Column: 41540_2019_90_MOESM4_ESM.xlsx-BRCA_GeneSets-Unnamed_1639
Caption: of the data, the clusters of co-expression (subsequently referred to as modules, Supplemental Table **2**)  Supplemental Table 2

Genes (5): RGSL1, SAXO5, SCN1A, UNC5A, XIAP
Column: 41540_2019_90_MOESM4_ESM.xlsx-BRCA_GeneSets-Unnamed_1641
Caption: of the data, the clusters of co-expression (subsequently referred to as modules, Supplemental Table **2**)  Supplemental Table 2

Genes (5): RHAG, SCN2A, TFAP2A, UNC5CL, XPA
Column: 41540_2019_90_MOESM4_ESM.xlsx-BRCA_GeneSets-Unnamed_1642
Caption: of the data, the clusters of co-expression (subsequently referred to as modules, Supplemental Table **2**)  Supplemental Table 2

Genes (5): RHD, SCN8A, TFF1, USP40, XPO1
Column: 41540_2019_90_MOESM4_ESM.xlsx-BRCA_GeneSets-Unnamed_1644
Caption: of the data, the clusters of co-expression (subsequently referred to as modules, Supplemental Table **2**)  Supplemental Table 2

Genes (5): RHO, SCN10A, TFF3, USP51, XRCC4
Column: 41540_2019_90_MOESM4_ESM.xlsx-BRCA_GeneSets-Unnamed_1645
Caption: of the data, the clusters of co-expression (subsequently referred to as modules, Supplemental Table **2**)  Supplemental Table 2

Genes (5): RIMBP2, SCTR, THEM4, VAV3, XRN2
Column: 41540_2019_90_MOESM4_ESM.xlsx-BRCA_GeneSets-Unnamed_1647
Caption: of the data, the clusters of co-expression (subsequently referred to as modules, Supplemental Table **2**)  Supplemental Table 2

Genes (5): RIMS1, SCUBE3, THNSL2, VIPR1, YAF2
Column: 41540_2019_90_MOESM4_ESM.xlsx-BRCA_GeneSets-Unnamed_1648
Caption: of the data, the clusters of co-expression (subsequently referred to as modules, Supplemental Table **2**)  Supplemental Table 2

Genes (5): RIMS2, SEC14L3, THPO, VPS13B, YARS2
Column: 41540_2019_90_MOESM4_ESM.xlsx-BRCA_GeneSets-Unnamed_1649
Caption: of the data, the clusters of co-expression (subsequently referred to as modules, Supplemental Table **2**)  Supplemental Table 2

Genes (5): RIN1, SEC14L5, THSD4, VPS37C, YEATS4
Column: 41540_2019_90_MOESM4_ESM.xlsx-BRCA_GeneSets-Unnamed_1650
Caption: of the data, the clusters of co-expression (subsequently referred to as modules, Supplemental Table **2**)  Supplemental Table 2

Genes (5): RIPPLY2, SEMA4A, TIGD6, VPS39, YIPF4
Column: 41540_2019_90_MOESM4_ESM.xlsx-BRCA_GeneSets-Unnamed_1652
Caption: of the data, the clusters of co-expression (subsequently referred to as modules, Supplemental Table **2**)  Supplemental Table 2

Genes (5): RNASEH2B, SEMA7A, TLE3, VWA5A, YTHDC2
Column: 41540_2019_90_MOESM4_ESM.xlsx-BRCA_GeneSets-Unnamed_1656
Caption: of the data, the clusters of co-expression (subsequently referred to as modules, Supplemental Table **2**)  Supplemental Table 2

Genes (5): RND2, SEMG1, TLE6, WASHC1, YWHAH
Column: 41540_2019_90_MOESM4_ESM.xlsx-BRCA_GeneSets-Unnamed_1657
Caption: of the data, the clusters of co-expression (subsequently referred to as modules, Supplemental Table **2**)  Supplemental Table 2

Genes (5): RNF17, SEMG2, TM7SF3, WBP1, ZBED8
Column: 41540_2019_90_MOESM4_ESM.xlsx-BRCA_GeneSets-Unnamed_1658
Caption: of the data, the clusters of co-expression (subsequently referred to as modules, Supplemental Table **2**)  Supplemental Table 2

Genes (5): RNF39, SCAND3, SERPINA2, TMBIM4, WDR1
Column: 41540_2019_90_MOESM4_ESM.xlsx-BRCA_GeneSets-Unnamed_1659
Caption: of the data, the clusters of co-expression (subsequently referred to as modules, Supplemental Table **2**)  Supplemental Table 2

Genes (5): RNF122, SERPINA4, TMBIM6, WDR17, ZBTB6
Column: 41540_2019_90_MOESM4_ESM.xlsx-BRCA_GeneSets-Unnamed_1660
Caption: of the data, the clusters of co-expression (subsequently referred to as modules, Supplemental Table **2**)  Supplemental Table 2

Genes (5): RNF186, SERPINA7, TMC4, WDR19, ZBTB11
Column: 41540_2019_90_MOESM4_ESM.xlsx-BRCA_GeneSets-Unnamed_1661
Caption: of the data, the clusters of co-expression (subsequently referred to as modules, Supplemental Table **2**)  Supplemental Table 2

Genes (5): RNPEPL1, SERPINB2, TMC6, WDR48, ZC3H8
Column: 41540_2019_90_MOESM4_ESM.xlsx-BRCA_GeneSets-Unnamed_1663
Caption: of the data, the clusters of co-expression (subsequently referred to as modules, Supplemental Table **2**)  Supplemental Table 2

Genes (5): ROS1, SERPINB3, TMED3, WDR54, ZC3H15
Column: 41540_2019_90_MOESM4_ESM.xlsx-BRCA_GeneSets-Unnamed_1664
Caption: of the data, the clusters of co-expression (subsequently referred to as modules, Supplemental Table **2**)  Supplemental Table 2

Genes (5): DYNC2I1, RPE65, SERPINB4, TMEM11, ZC3HAV1L
Column: 41540_2019_90_MOESM4_ESM.xlsx-BRCA_GeneSets-Unnamed_1665
Caption: of the data, the clusters of co-expression (subsequently referred to as modules, Supplemental Table **2**)  Supplemental Table 2

Genes (5): DNAI4, RPRM, SERPINI2, TMEM63C, ZCCHC17
Column: 41540_2019_90_MOESM4_ESM.xlsx-BRCA_GeneSets-Unnamed_1670
Caption: of the data, the clusters of co-expression (subsequently referred to as modules, Supplemental Table **2**)  Supplemental Table 2

Genes (5): RPS4Y1, SEZ6, TMEM80, WFDC2, ZCRB1
Column: 41540_2019_90_MOESM4_ESM.xlsx-BRCA_GeneSets-Unnamed_1671
Caption: of the data, the clusters of co-expression (subsequently referred to as modules, Supplemental Table **2**)  Supplemental Table 2

Genes (5): RPS6KA6, SEZ6L, TMEM86A, WFDC6, ZDBF2
Column: 41540_2019_90_MOESM4_ESM.xlsx-BRCA_GeneSets-Unnamed_1672
Caption: of the data, the clusters of co-expression (subsequently referred to as modules, Supplemental Table **2**)  Supplemental Table 2

Genes (5): RRH, SFRP5, TMEM87B, WFS1, ZDHHC6
Column: 41540_2019_90_MOESM4_ESM.xlsx-BRCA_GeneSets-Unnamed_1673
Caption: of the data, the clusters of co-expression (subsequently referred to as modules, Supplemental Table **2**)  Supplemental Table 2

Genes (5): RS1, SFTPB, TMEM125, WNT4, ZDHHC23
Column: 41540_2019_90_MOESM4_ESM.xlsx-BRCA_GeneSets-Unnamed_1675
Caption: of the data, the clusters of co-expression (subsequently referred to as modules, Supplemental Table **2**)  Supplemental Table 2

Genes (5): RUNDC3A, SH3BP2, TLCD5, WWC1, ZFP62
Column: 41540_2019_90_MOESM4_ESM.xlsx-BRCA_GeneSets-Unnamed_1678
Caption: of the data, the clusters of co-expression (subsequently referred to as modules, Supplemental Table **2**)  Supplemental Table 2

Genes (5): RXFP3, SH3GL2, TMEM144, WWOX, ZFP69
Column: 41540_2019_90_MOESM4_ESM.xlsx-BRCA_GeneSets-Unnamed_1679
Caption: of the data, the clusters of co-expression (subsequently referred to as modules, Supplemental Table **2**)  Supplemental Table 2

Genes (5): RXRG, SH3GL3, TMEM145, WWP1, ZFP69B
Column: 41540_2019_90_MOESM4_ESM.xlsx-BRCA_GeneSets-Unnamed_1680
Caption: of the data, the clusters of co-expression (subsequently referred to as modules, Supplemental Table **2**)  Supplemental Table 2

Genes (5): S100A5, SHANK1, TMEM150A, XBP1, ZFR
Column: 41540_2019_90_MOESM4_ESM.xlsx-BRCA_GeneSets-Unnamed_1681
Caption: of the data, the clusters of co-expression (subsequently referred to as modules, Supplemental Table **2**)  Supplemental Table 2

Genes (5): S100A12, SHBG, TMEM150C, XRRA1, ZFX
Column: 41540_2019_90_MOESM4_ESM.xlsx-BRCA_GeneSets-Unnamed_1682
Caption: of the data, the clusters of co-expression (subsequently referred to as modules, Supplemental Table **2**)  Supplemental Table 2

Genes (5): SAG, SHISA3, TMEM175, YPEL2, ZFYVE16
Column: 41540_2019_90_MOESM4_ESM.xlsx-BRCA_GeneSets-Unnamed_1684
Caption: of the data, the clusters of co-expression (subsequently referred to as modules, Supplemental Table **2**)  Supplemental Table 2

Genes (5): SAGE1, SHOX, TMEM184A, ZBBX, ZMIZ1
Column: 41540_2019_90_MOESM4_ESM.xlsx-BRCA_GeneSets-Unnamed_1685
Caption: of the data, the clusters of co-expression (subsequently referred to as modules, Supplemental Table **2**)  Supplemental Table 2

Genes (5): SCAMP5, SIGLEC6, TMEM190, ZBTB7C, ZMYM4
Column: 41540_2019_90_MOESM4_ESM.xlsx-BRCA_GeneSets-Unnamed_1688
Caption: of the data, the clusters of co-expression (subsequently referred to as modules, Supplemental Table **2**)  Supplemental Table 2

Genes (5): SCD5, SIRPB1, TMEM218, ZBTB42, ZNF10
Column: 41540_2019_90_MOESM4_ESM.xlsx-BRCA_GeneSets-Unnamed_1690
Caption: of the data, the clusters of co-expression (subsequently referred to as modules, Supplemental Table **2**)  Supplemental Table 2

Genes (5): SCGB3A2, SIRT6, TMEM229B, ZDHHC16, ZNF26
Column: 41540_2019_90_MOESM4_ESM.xlsx-BRCA_GeneSets-Unnamed_1692
Caption: of the data, the clusters of co-expression (subsequently referred to as modules, Supplemental Table **2**)  Supplemental Table 2

Genes (5): SCN2A, SLC2A2, TMEM270, ZMYND10, ZNF41
Column: 41540_2019_90_MOESM4_ESM.xlsx-BRCA_GeneSets-Unnamed_1696
Caption: of the data, the clusters of co-expression (subsequently referred to as modules, Supplemental Table **2**)  Supplemental Table 2

Genes (5): SCN5A, SLC2A4, TMTC2, ZMYND12, ZNF75D
Column: 41540_2019_90_MOESM4_ESM.xlsx-BRCA_GeneSets-Unnamed_1697
Caption: of the data, the clusters of co-expression (subsequently referred to as modules, Supplemental Table **2**)  Supplemental Table 2

Genes (5): SCN8A, SLC2A9, TIPE1, ZNF18, ZNF84
Column: 41540_2019_90_MOESM4_ESM.xlsx-BRCA_GeneSets-Unnamed_1698
Caption: of the data, the clusters of co-expression (subsequently referred to as modules, Supplemental Table **2**)  Supplemental Table 2

Genes (5): SCN10A, SLC4A1, TNFSF10, ZNF91, ZNF92
Column: 41540_2019_90_MOESM4_ESM.xlsx-BRCA_GeneSets-Unnamed_1699
Caption: of the data, the clusters of co-expression (subsequently referred to as modules, Supplemental Table **2**)  Supplemental Table 2

Genes (5): SCNN1G, SLC5A2, TNNT1, ZNF143, ZNF281
Column: 41540_2019_90_MOESM4_ESM.xlsx-BRCA_GeneSets-Unnamed_1702
Caption: of the data, the clusters of co-expression (subsequently referred to as modules, Supplemental Table **2**)  Supplemental Table 2

Genes (5): SCTR, SLC5A4, TNRC6C, ZNF146, ZNF311
Column: 41540_2019_90_MOESM4_ESM.xlsx-BRCA_GeneSets-Unnamed_1703
Caption: of the data, the clusters of co-expression (subsequently referred to as modules, Supplemental Table **2**)  Supplemental Table 2

Genes (5): SCUBE3, SLC5A7, TOM1L2, ZNF184, ZNF385B
Column: 41540_2019_90_MOESM4_ESM.xlsx-BRCA_GeneSets-Unnamed_1705
Caption: of the data, the clusters of co-expression (subsequently referred to as modules, Supplemental Table **2**)  Supplemental Table 2

Genes (5): SEC14L3, SLC5A8, TOX3, ZNF195, ZNF425
Column: 41540_2019_90_MOESM4_ESM.xlsx-BRCA_GeneSets-Unnamed_1706
Caption: of the data, the clusters of co-expression (subsequently referred to as modules, Supplemental Table **2**)  Supplemental Table 2

Genes (5): SEC14L5, SLC5A12, TP53I11, ZNF214, ZNF446
Column: 41540_2019_90_MOESM4_ESM.xlsx-BRCA_GeneSets-Unnamed_1707
Caption: of the data, the clusters of co-expression (subsequently referred to as modules, Supplemental Table **2**)  Supplemental Table 2

Genes (5): SEMA3A, SLC6A2, TP53INP1, ZNF267, ZNF467
Column: 41540_2019_90_MOESM4_ESM.xlsx-BRCA_GeneSets-Unnamed_1708
Caption: of the data, the clusters of co-expression (subsequently referred to as modules, Supplemental Table **2**)  Supplemental Table 2

Genes (5): SEMA4A, SLC6A5, TP53INP2, ZNF268, ZNF484
Column: 41540_2019_90_MOESM4_ESM.xlsx-BRCA_GeneSets-Unnamed_1709
Caption: of the data, the clusters of co-expression (subsequently referred to as modules, Supplemental Table **2**)  Supplemental Table 2

Genes (5): NOAZFP, SEMG1, SLC8A2, TPRG1, ZNF630
Column: 41540_2019_90_MOESM4_ESM.xlsx-BRCA_GeneSets-Unnamed_1714
Caption: of the data, the clusters of co-expression (subsequently referred to as modules, Supplemental Table **2**)  Supplemental Table 2

Genes (5): IFT54, SERPINA2, SLC10A2, ZNF555, ZNF703
Column: 41540_2019_90_MOESM4_ESM.xlsx-BRCA_GeneSets-Unnamed_1716
Caption: of the data, the clusters of co-expression (subsequently referred to as modules, Supplemental Table **2**)  Supplemental Table 2

Genes (5): SERPINA4, SLC11A1, TRAK1, ZNF561, ZNF782
Column: 41540_2019_90_MOESM4_ESM.xlsx-BRCA_GeneSets-Unnamed_1717
Caption: of the data, the clusters of co-expression (subsequently referred to as modules, Supplemental Table **2**)  Supplemental Table 2

Genes (5): SERPINA7, SLC12A3, TRAK2, ZNF567, ZNF827
Column: 41540_2019_90_MOESM4_ESM.xlsx-BRCA_GeneSets-Unnamed_1718
Caption: of the data, the clusters of co-expression (subsequently referred to as modules, Supplemental Table **2**)  Supplemental Table 2

Genes (5): SERPINA10, SLC12A5, TRERF1, ZNF605, ZNF846
Column: 41540_2019_90_MOESM4_ESM.xlsx-BRCA_GeneSets-Unnamed_1719
Caption: of the data, the clusters of co-expression (subsequently referred to as modules, Supplemental Table **2**)  Supplemental Table 2

Genes (5): SERPINB2, SLC13A1, TRH, ZNF624, ZNRF4
Column: 41540_2019_90_MOESM4_ESM.xlsx-BRCA_GeneSets-Unnamed_1720
Caption: of the data, the clusters of co-expression (subsequently referred to as modules, Supplemental Table **2**)  Supplemental Table 2

Genes (5): SERPINB3, SLC13A3, TRIL, ZNF644, ZPLD1
Column: 41540_2019_90_MOESM4_ESM.xlsx-BRCA_GeneSets-Unnamed_1721
Caption: of the data, the clusters of co-expression (subsequently referred to as modules, Supplemental Table **2**)  Supplemental Table 2

Genes (5): SERPINB4, SLC13A4, TRIM3, ZNF654, ZSCAN12
Column: 41540_2019_90_MOESM4_ESM.xlsx-BRCA_GeneSets-Unnamed_1722
Caption: of the data, the clusters of co-expression (subsequently referred to as modules, Supplemental Table **2**)  Supplemental Table 2

Genes (44): AHNAK2, AKAP12, AKT3, APLP2, ARHGAP29, CD36, DCBLD2, EXOC6B, FABP4, FOXC1, GADD45B, GDI1, GJB6, INHBB, KANK4, KRT17, LAMC1, LRRC8A, MAOB, MAP1B, MAP4K4, MEIS2, MINDY2, MOSMO, MSLN, NPR3, NT5E, PAEP, PCOLCE2, PNMA1, PTPN14, PTTG1IP, RBP7, RDX, RNF146, SCG2, SCHIP1, SCRN1, SECISBP2L, SEMA4C, SNX9, SRP14, TM4SF1, WDR47
Column: 41540_2019_90_MOESM4_ESM.xlsx-CRC_TopPrognosisGenes-Top_50_Poor_Prognosis_Genes
Caption: of the data, the clusters of co-expression (subsequently referred to as modules, Supplemental Table **2**)  Supplemental Table 2

Genes (40): ASRGL1, BID, CARD16, CASP1, CCL22, CCRL2, CD3D, CD3G, CDX1, CENPX, CISD3, DCANP1, DIMT1, DUS1L, EPHB2, F2RL2, FCAMR, GPA33, GPR174, KIF9, LGALS4, LRATD1, LRRC59, LYPD5, MYB, NOS2, PMM2, RAB11FIP4, SACK1F, SH3RF2, SHQ1, SLC12A2, SLC39A8, SOCS1, TAPBPL, TIMM13, TMEM106C, TNFRSF9, TSPAN12, ZNF703
Column: 41540_2019_90_MOESM4_ESM.xlsx-CRC_TopPrognosisGenes-Top_50_Good_Prognosis_Genes
Caption: of the data, the clusters of co-expression (subsequently referred to as modules, Supplemental Table **2**)  Supplemental Table 2

Genes (34): A1BG, A1CF, A2M, A4GALT, A4GNT, AAAS, AADAC, AADAT, AAMP, AARS2, AASDH, ABCA2, ABCB10, ABCB11, ABCB7, ABCC3, ABCD4, ABCF1, ABCF2, ABCF3, ABHD12, ABHD13, ABHD3, ABR, ACKR4, ACO2, ADAMDEC1, ADCK5, AFF4, AGPAT5, ATF3, DDX3Y, FOXG1, H2BC12L
Column: 41540_2019_90_MOESM4_ESM.xlsx-CRC_GeneSets-Unnamed_1
Caption: of the data, the clusters of co-expression (subsequently referred to as modules, Supplemental Table **2**)  Supplemental Table 2

Genes (37): AACS, AAGAB, AAMDC, AARS1, AASS, AATF, ABCA5, ABCB6, ABCB8, ABCD1, ABCE1, ABCG1, ABCG2, ABHD11, ABHD13, ABHD16A, ABHD4, ABI3, ABRACL, ABTB1, ACAA1, ACAA2, ACADVL, ACAP3, ACBD3, ACER3, ACSS1, ADAR, ADSL, AGGF1, AGO2, AMPD1, BHLHE40, CTAGE8, EIF1AY, H1-2, LMTK1
Column: 41540_2019_90_MOESM4_ESM.xlsx-CRC_GeneSets-Unnamed_2
Caption: of the data, the clusters of co-expression (subsequently referred to as modules, Supplemental Table **2**)  Supplemental Table 2

Genes (41): AAR2, AASDHPPT, ABCA3, ABCA4, ABCB9, ABCC5, ABCC8, ABCG5, ABHD10, ABHD15, ABHD17A, ABHD17B, ABHD17C, ABHD18, ABRACL, ABT1, ACADM, ACADVL, ACAT2, ACBD4, ACBD6, ACER3, ACIN1, ACKR2, ACOT7, ACOT9, ACTL6A, ADAM17, ADGRG6, AIM2, ALDH7A1, ALG12, ANKEF1, ANKRD46, ASAH1, BTG2, CTAGE15, H2AC6, HMGA2, KDM5D, PRXL2C
Column: 41540_2019_90_MOESM4_ESM.xlsx-CRC_GeneSets-Unnamed_3
Caption: of the data, the clusters of co-expression (subsequently referred to as modules, Supplemental Table **2**)  Supplemental Table 2

Genes (39): AAK1, ABAT, ABCA13, ABCA7, ABCB5, ABCB8, ABCD3, ABHD2, ABHD8, ABL1, ABLIM2, ABRAXAS1, ABRAXAS2, ACACA, ACAP3, ACAT2, ACIN1, ACP2, ACP6, ACSL3, ACSL4, ACTB, ACTR3B, ACTR8, ADAM10, ADAM17, ADGRG1, ADNP2, ADPRS, AGBL5, ANKRD54, APOL1, ATP6V1B2, BMX, CD27, CSRNP1, H2AC7, HOXA1, NLGN4Y
Column: 41540_2019_90_MOESM4_ESM.xlsx-CRC_GeneSets-Unnamed_4
Caption: of the data, the clusters of co-expression (subsequently referred to as modules, Supplemental Table **2**)  Supplemental Table 2

Paper: PMC6459838 (part 19 of 35)
